Source: Rummagene, which extracts columns of genes from supplementary tables. Genes are given as human symbols even where the study used another organism, and not in the table's order.

Genes (102): B2M TPMT CCR7 SCNN1A IL1B NR4A2 TP53 CXCR5 PTGS2 CRP CD74 CD209 VCAM1 IL15RA CXCL8 SOD2 VEGFC CSF2 CD44 IL13 CXCL5 CD40LG TNFRSF9 CR2 TNF NOD2 PLAU S100A6 CD83 IL1RN IL15 RELB NFKB1 ELF3 SELP ENG TACR1 NOS2 TFPI2 APOC3 CD3G PSMA2 AGER PLCD1 KLK3 BCL2A1 IRF4 ICAM1 CD80 CD48 CCND1 CCR5 BCL2L1 GSTP1 BCL3 PDGFB CCL5 IL2 MYC DEFB4A BDKRB1 VIM PTAFR CCL15 IRF1 MMP9 ALOX12B NFKBIA NQO1 CSF3 TNFAIP3 CSF1 IER3 SLC2A5 NFKB2 FAS CD40 TAP1 CD69 TGM2 IL2RA HMOX1 IL11 IFNB1 PTX3 BCL2 IRF7 IL9 F3 SELE TNC IL1A IL6 LTB CCL2 FASLG PSMB9 OPRM1 STAT5A IRF2 CCL11 LTA
Column: elife-41930-supp2.docx-0-Gene_symbol
Caption: Pfeffer et al., 2004, we defined two additional custom gene sets: ‘NF-κB target genes’ (**Supplementary file 2**)  Custom-defined gene set of NF-κB target genes

Genes (34): SLFN11 IFIT2 CH25H APOBEC3A SERINC5 APOBEC3B IFITM1 GBP5 ZC3HAV1L HERC5 IFI16 BST2 APOBEC3G RNASEL APOBEC3H APOBEC3D IFIT1 SERINC3 ISG15 IFIT5 IFITM3 APOBEC3F EIF2AK2 RSAD2 SAMHD1 TRIM28 OAS1 MX1 LGALS3BP TRIM5 MX2 IFITM2 APOBEC3C IFIT3
Column: elife-41930-supp3.docx-0-Gene_symbol
Caption: custom gene sets: ‘NF-κB target genes’ (Supplementary file 2; http://bioinfo.lifl.fr/NF-KB/) and ‘Host restriction factors’ (**Supplementary file 3**)  Custom-defined gene set of host restriction factors

Paper: PMC6372280
